Paper: PMC10809117 (part 2 of 5)
Gene lists read by software from the paper's tables and supplementary files (Rummagene). Names were converted to human gene symbols, whatever the organism studied; row order is not kept.

Column: mmc5.xlsx-Sheet1-Unnamed_12
Genes (957): PDIA4, PLEKHG2, PTPRN, ELK3, LIPA, ZNF789, TMEM132D, LASP1NB, SLC4A5, GNPDA1, DDX5, ARHGAP26, ALPG, MGAT4A, XRCC2, ITFG2, KDM1A, ELOVL4, SLC25A16, PCDH10, AMBN, HHIP, FYN, NRDC, P4HA2, ZMYND8, PKNOX2, BAIAP2, TMEM255A, OGA, ADRM1, THAP9, ZNF701, ZSCAN5A, LEPR, BLACAT1, C2orf69, ATPSCKMT, FADD, PSMA2, RNF14, KLHL29, KANTR, ZNF862, ENAM, PTGES3, SYCP2L, BABAM1, USP38, SIAH2, GTPBP2, KIFAP3, PSMD4, SRRD, UCHL1, LAMP1, PSMD8, FTCDNL1, AKR1C3, CLU, PINK1, KIT, PLPBP, HSPBP1, IKBKB, PNPO, HBQ1, LOC124904660, NHERF1, CREB3L1, FOSL2, INSIG1, GDF15, CCDC150, ALKBH5, SIRT5, GOLGA8B, OAT, PAPSS2, PPM1J, C6orf62, AGPAT4, BLOC1S2, HSP90AB1, HFM1, KIAA0930, CBR1, PABPC1L, NCOA5, BTN3A2, PCED1A, SLC1A3, ATP6AP2, DDX11, EYS, EGFR, ELMO1, GJD2, MATCAP1, MFSD1, RIMKLA, DEDD2, C1GALT1, TENT5C, NAP1L2, BAIAP2L1, TCP1, GLCE, SHC1, RHBDD2, EVC, FKBP4, SECISBP2, H4C5, ZSCAN30, MATN2, DCN, UFD1, LOC124900276, SFI1, UBAP1L, TENT5B, MAP1A, PTGR2, SMAP2, MYH15, NHLRC3, ACTG2, SLC25A20, LZTS3, ZNF711, DPF3, TNFRSF1A, DTNB, TMEM9B, SPAG5, EIF4B, ECHS1, SRSF1, GSR, SERINC4, RFK, P3H2, SLC61A1, IGDCC4, OSBP2, CSTPP1, ZBTB25, LZIC, RBM3, YY2, CBFA2T2, SS18L1, USP39, SPRYD3, NCAM2, FBXL17, MOK, SYN2, EFCAB10, NEBL, DENND2B, SEMA6A, NANP, MLLT11, TUFT1, MYO18B, HBEGF, GCNT1, SLA, CD9, RBFA, L1TD1, CCDC57, LRP11, TIAM2, PDE6A, PTGS2, UGDH, ZNF512, TIA1, CCDC78, PROCA1, SQLE, CLK3, SEC61A2, RSRP1, SRSF2, RND2, PRELID3A, CORO2B, LMNA, SLAIN1, ASIC1, SLC38A9, INSR, ZNF471, MAP3K8, ALG9, OTOGL, ZBTB42, ARHGAP33, PELO, CLPB, KLF9, ABCC8, RRP12, SMOC1, LASP1, SRXN1, DYNC1LI2, AGO4, MAPRE1, JKAMP, DHTKD1, ZHX2, RTF2, INPP5A, AP2M1, CERKL, CAMK1D, CLHC1, DDIT4, CENPK, PPME1, NUDT17, YWHAG, SKP1, ZNF397, RP1, RAB26, FAM228B, ENOX2, PTCHD1, COPS8, ZNF83, TMEM97, GPSM2, CCDC144A, GABPB2, DTL, NBPF19, ZNF771, RHOB, PSMA5, ATP2C1, ZFAT, RUMY2, FBXO8, PIPOX, TMEM37, EME1, PIGK, IL18BP, UBASH3B, PTPRS, CERS5, SCFD2, FZD4, F2RL2, SLC27A2, UBAP1, OSBPL2, NDRG3, NTNG1, PGGHG, TP53INP2, KATNAL2, SNCG, C14orf132, DENND2A, IDS, HSPB8, GARNL3, GPAT3, FDXR, RPS6KC1, IDI1, NEIL1, SCD, FGGY, CAT, COL25A1, TAFA4, NQO2, SESN1, KLHL7, GREB1, CCKAR, PHTF1, BTNL9, GHITM, FREM1, NCAPG, DPP3, MOB3B, STUM, ELOVL6, PIF1, ETV5, SPOCK1, PGCKA1, EEIG1, OGT, ZFPL1, ATG16L2, PSMC2, COL4A3, MELK, TBC1D8B, RHOA, SPACA6, C20orf96, PRSS23, GALNT15, TMEM87A, LRRC17, CMBL, DYSF, SLC16A6, TMT1A, ZNF891, PLAUR, SCML1, RBM12B, ATP2B3, CADPS, ERV3-1, TALDO1, IL32, GRM1, FBF1, AADAT, UBQLN1, ZNF519, BRD8, ZMPSTE24, SLC8B1, DEPDC1B, AP1G2, L3HYPDH, C21orf58, TRAK1, FSCN1, ERFE, SLC26A4, HCCS, MAP3K15, ZNF121, TRIP10, DOLK, TMEM209, USP35, PTPN9, SYS1, RAB39B, PRXL2A, NR4A3, CCNL2, RRAD, LRPAP1, SEMA4B, RFC1, CPNE7, NFKBIZ, MRPS25, KCNH2, DCAF16, MSMO1, PEX26, EXPH5, PAICS, ALDH7A1, PPP1R21, NRBP2, PRTFDC1, RBBP7, CDCA7, SLC25A37, RCOR2, TFIP11, TXNIP, RCCD1, SMIM29, PDE1C, RIC8A, CREB3, AKAP5, ATP6V1C1, DNAJB1, FAM241B, SHQ1, SYT2, DMAC2L, ZBTB26, THBS1, CEP95, MMP2, HSDL2, MDGA1, TIMP1, TMEM38B, ZNF133, YPEL1, TM9SF2, ADAT2, VPS45, EVA1A, NFE2L3, N4BP2L2, IDNK, RUFY3, IL12A, AAGAB, SPR, STOM, PIP4P2, WDR27, NAGA, ANKS6, MAN1A1, ZNF66, POLR1E, MGME1, CEP89, SPHK1, GPR137, RGS9BP, LRRC8C, CAV1, CAPRIN2, DNAJC3, ASAH1, MICAL1, PRPF6, THBS3, CDHR1, SCPEP1, ENOSF1, ELL3, HP1BP3, DMRTA2, SLC3A2, PKD2, MEGF9, E2F6, CDH11, VCP, DYNC1I1, CCDC14, STX7, C1S, SLC38A6, NREP, MYO15B, ATG4A, ZSCAN18, RELN, ZNF331, ALG1, PKDCC, GCLM, SRPX2, NUMBL, SLC35A4, PHF7, TIMM23B, STARD9, PSMA6, PRND, SLC66A1, PCYT1A, PIGH, TDRKH, RECK, SHROOM4, SLC35B1, CDK10, CCDC81, FARP1, KIF5C, FBXL2, ZFAND2B, CHEK2, ODC1, TMEM59, PMS1, ZNF577, MTA1, MFAP4, NES, UBE2J2, DNAJB6, CEBPB, LOXL3, HELLS, SULT1A1, RAB14, SYTL4, MASTL, RNF207, MDM4, CLPTM1, LTBP1, STK40, MRO, KIFC2, MYH14, NCEH1, GRK5, CHRNA1, TMEM205, RNF115, BROX, SLC10A4, FTH1, KCNJ5, MMACHC, LOXL1, IDE, SOX6, APBB3, HMOX1, SLC13A2, FAF1, ARGLU1, FZD1, OSGEPL1, ZNF730, DCAKD, ZNF692, WSB1, UBE2J1, MAP1LC3B, RTKN, PSMB1, EAF1, PSMD1, BTG2, SLC45A4, TMEM62, AKTIP, CGRRF1, ARSF, TSNAX, CARF, FBXO46, EMB, EIF2S3, B4GALNT4, ARRDC3, DMD, DOC2A, VPS33A, PSMD3, HS6ST1, TM2D2, SPINDOC, LIAS, TMCO1, MAPK8IP3, TUBA4A, ABRAXAS1, ZNF785, FAM217B, TCEA1, DCTN4, SLC36A4, SERPINB8, DCT, CENPT, G6PD, DZIP1L, ARHGEF25, RPN1, RRM2, NXT2, EGF, EGLN3, ARG2, SLC34A2, R3HCC1, PTDSS1, C6orf141, FKBP1B, CEP43, SYT17, TMEM79, EGR1, PSMB2, CKM, EPHX1, KLHDC8A, MDK, BAG2, PSMD11, EMP1, XRCC6, CLIC2, MTFR1, BEST1, TMED10, ZNF334, RFC4, GRIP2, NT5C2, CMTM6, TRIM16, JPH1, ZDHHC14, GVQW3, TM6SF1, PPP6R1, CCDC110, PDK1, EZH1, MINPP1, HSD17B7, TULP1, HGH1, PSMC5, THRSP, COL4A1, ERCC4, FANCL, BBS12, CCNL1, MYO5B, IL7R, RFTN1, CCNE1, ARHGAP9, CDCA7L, APTX, SLC30A6, EOLA1, SPIN3, PRIM1, ANGPTL2, OSGIN1, DMAC2, SIAE, AIG1, WFS1, NSFL1C, SPARCL1, B4GALNT1, KLF2, INSYN2A, SRPRB, TPD52L1, DAND5, FAM219A, APOBEC3F, TDP2, IDH3A, INTS10, XKR4, PRPF39, IGSF11, TXNRD1, PANX2, ZNF587B, SUGP2, A4GALT, BUB1B, RBM15B, TBC1D8, COL11A1, PAQR6, H1-0, TFDP2, STX12, SARAF, STOML2, SH3YL1, SCMH1, FOXD1, BLMH, PPFIA4, RNASEL, TRIM51G, RAD23B, ZMAT1, ACTA2, DDX17, SAMTOR, NINJ1, RMND5B, HDAC9, PAPLN, NID2, CCDC127, C1orf198, OLFML3, ST6GALNAC5, UMAD1, ZNF514, NDUFA9, ZNF207, DUSP7, THRB, ZNF319, ABCB6, TMED2, PTTG1IP, DDHD2, PSMD2, COL27A1, BRD3OS, ANKRD42, GLUL, SLC16A4, LANCL2, ST3GAL1, ERO1B, BLVRB, MUSK, POLE4, SNCAIP, HOXA10, NCOA7, DLG4, NFATC2IP, PLEKHG5, NINL, IGFBP5, RMC1, PGBD4, PPP2CB, TMEM138, APCDD1, ATXN10, WARS1, WDR86, NABP2, CYP51A1, GNGT2, NR2C1, CDC37L1, ZSCAN23, CTBS, GPNMB, ZNF3, CD44, ADAMTS12, SH3GL2, GOLGA8A, C1QTNF6, TP53I11, C1QTNF3, CCDC80, ZFP62, SATB2, PAN2, ANXA7, BAG3, RERG, UAP1, DMGDH, HSPH1, ANKRD10, SIL1, DPYSL2, ELL, ADAMTSL4, MTSS2, POMP, ROBO3, AHSA1, RASGEF1B, CA14, PSMA1, FBXO43, RCAN2, PLCE1, DCX, SLC2A9, POLR2C, SUSD5, ZC4H2, CCNB2, GLA, PDLIM3, GIGYF1, TNC, KLF17, KPNA1, PLCB2, JRKL, SPP1, NXPE3, COPS7A, EFNA5, MTURN, SEPTIN10, CACNB2, PDSS2, RFT1, RPE65, KCNIP2, NSG1, NAV2, PLEKHH2, SERPINH1, NKTR, SLC30A5, SAMM50, CCPG1, HSPA5, SIAH3, PLRG1, FAM76A, ARHGAP31, FOS, NAPB, ZNF846, CCDC191, TMEM237, MUTYH, CCBE1, BECN1, SERGEF, PSMB7, ATP6V1H, SLC25A27, AQP3, TUBB3, NQO1, SNX7, ITGA6, GNAZ, PSMB4, ARMC9, DNM1, IFIT5, TPCN1, GSTM3, CEP152, SPTLC1, TMEM43, ANKRD63, MYCL, IL2RG, PEPD, PLP1, CYB5R1, RMND1, KHDC4, CASP8, ACTR10, ENO1, ETNK2, TTC39A, MCM4, ARL2BP, ERF, VMA12, XPOT, FHOD3, EBF4, KATNBL1, MKX, BPIFB4, RPGRIP1, INTS6L, CYP1B1, TBC1D10B, ZC3H7A, MOV10, KRT80, PSMC3, CDK18, HSBP1, CRY1, COPZ2, UBFD1, VEGFC, MAP2K3, AKT1S1, S100A2, PSMD13, SRSF5, GMPR, PLEKHH1, TIMELESS, FANCB, UCKL1, KIF7, PSMC6, GRB14, DUSP4, ACBD7, RAPGEF5, PAPPA2, POLH, TRIM23, SLC35E1, COL7A1, DNA2, CFLAR, MEIOB, CLK1, ZWINT, TGM2, HNRNPH1, ANXA4, LRRTM2, HMGCS1, ANXA1, CRTAC1, GMPS, KIF18B, PSMB6, SCARA3, PSPC1, CACNA1F, ME1, BBS9, MAPRE3, BZW1, TRIM52, CDK5RAP3, MCF2L2, SEPHS1, GALM, PEF1, ABHD4, ARMC10, CEMIP, PBK, LRRC59, COMMD8, CTSD, WBP2, TRUB2, PCMT1, ETV3L, YIPF5, CBS, CELF3, ARK2C, STK10, BABAM2, PRELP, OTUD1, NPTX1, DDX3Y, TSPAN18, DOK5, SEC31B, EMC3, EDN2, NME7, SULT4A1, EPDR1, FMNL2

Column: mmc5.xlsx-Sheet1-Unnamed_18
Genes (1993): UCHL3, CYTH2, DNAH8, LEMD1, PNPLA3, MYEF2, RNASE4, PDE4A, FYCO1, B4GALT2, FAM114A1, CXCL10, EEF2KMT, CSF2, FTSJ1, IMPACT, ZFHX2, ARHGEF28, RINT1, UBE2D4, RCL1, DUSP1, ZFP36L2, SYBU, KCNV1, RTF2, VOPP1, ANKRD10, TMEM14A, KLC2, METTL27, SALL2, CCNL1, CDC42SE2, PPP2CB, TXNDC12, TUBB3, GRSF1, TNPO3, ENOX2, PTGFRN, TMEM43, VTI1B, DENND2B, EIF1AX, CDCA7, LRRC1, CNNM4, HSPA4L, MTMR2, SUMO3, RHOJ, SLITRK2, RFXAP, SEMA3B, HIP1R, RABL6, MAP7, HOXA3, COX7C, LRTOMT, TPM2, PLA2G3, DIRAS3, SLC25A5, ZMAT2, ZNF627, TNFAIP1, IKBKB, PI4K2B, NGRN, IFIT1, USP30, RNF14, SLC9A6, FGGY, MID1, ANXA1, CCM2, PDIA3, TCFL5, FRMD3, CMPK1, PLXDC1, ALKBH5, DUSP6, SH3GLB2, MARCHF5, SSR1, ZNF296, LGALS9, DYNLT1, NOL10, TBX1, PARP14, PLIN2, PHYHIPL, TOMM7, CDK1, CTSV, FAM117A, PTPN11, ADAM28, RAP1GDS1, PLAAT3, RGS2, H3-5, IL4I1, SAT1, CRLS1, XYLT2, THY1, RASL11B, ATXN2L, KLHL4, ELF3, ZNF704, GNG12, ZBTB45, COPB1, TNFAIP3, PLSCR4, UBAP1, ME1, KARS1, NFKBIA, MRPL42, ING3, ZNF284, ENPP2, WLS, CMPK2, GPSM2, TIMP3, PPA2, NANOS1, C19orf12, TPMT, GUCY1A1, ICAM1, PCBP2, RARRES2, ACTA1, AK5, CDC123, TSR1, RTL9, IFIT3, RBM38, ZMYND11, CUL4B, ICAM5, CRELD2, PLEKHH2, BROX, ZRANB2, CCDC25, MBD6, STK32B, SARAF, ELMO1, G6PD, NHSL2, STC2, ZC3H12A, MYOCD, EBF2, PEX3, SH3BP1, SAYSD1, POU2F2, BCL3, C2CD4A, UNC5B, NDUFC2, ANAPC15, ATP5MG, MRPL35, ZC3H12C, OSBPL10, FIBIN, CBX4, CCL2, POU6F1, MED12L, DACH1, ZSCAN31, CCDC80, COMT, FAM193B, BAG1, TNFSF9, PNPLA8, ZNF639, C3, GPCPD1, LMO4, SLC2A12, DYM, CH25H, FOXP4, MRPS16, IL4R, TCF7, DEXI, PHTF1, PRPF39, SET, HAUS2, KLHL29, ENOX1, MAFF, DPYSL3, STRN4, SNRPB, OAS1, TLE2, ALKBH8, CALCOCO1, NID2, FUNDC2, ACTR2, PLPP3, PRMT2, STEAP1, NPTX2, FRMD4A, SLC39A6, TRIM62, DNM3, DEPTOR, CMTM1, RCAN1, GHITM, NUDT16, DBT, PRXL2C, FOXO1, PSEN2, ZNF777, SNN, ALG13, MMADHC, KIRREL2, SPRY1, PKIB, MCAM, SNU13, LPCAT2, AKAP8L, SYAP1, KIRREL3, TRIP13, SEPTIN4, TOX, GLIPR1, ALCAM, WHRN, MX2, PTPRR, UGDH, IL31RA, HROB, RARS1, DIPK1B, SPARC, EFR3B, COMMD6, STK26, RASGRP3, RGS3, SNTB1, RNF152, PLCG2, EFNA3, LSM14B, GPAT3, NME7, LRCH4, USP36, ADSL, RER1, GDF11, SNAP91, GLT8D2, KCNJ15, STXBP3, TEF, CORO2B, TXNDC15, LDLR, STRBP, SRSF1, RIC8A, LPCAT3, UBE2O, ZNF3, PABIR2, SOX5, NECTIN4, SLC36A4, YJU2, ARRB2, ZIC1, C2orf69, NDUFAF1, PTPRE, GPR158, SLC25A37, PEG10, SPRY2, TYRP1, MEST, EPS15, MLF2, DTYMK, ANP32E, ANKRD7, EBPL, HSP90B1, FSCN1, ZNF786, CXCL3, CRYZ, RPP30, TM9SF2, ARMCX2, UBE2L6, WNT2B, MIDN, EIF2B3, PPP2CA, MLX, ATP2B4, ASB9, NKIRAS2, GCLM, PGRMC2, BST1, ITGBL1, TAF9B, PDSS2, STARD9, MSH2, MINDY2, CDC20, MCL1, CHAC1, H2AZ2, ADORA2B, SREBF2, DAPK2, IRAK2, RND1, NUCB1, SYTL2, CAV2, STRADB, CAPZA1, TFDP1, GAR1, FAM114A2, SPRED3, SPPL2A, DESI2, TIMP4, SLC33A1, TMEM59, ZSWIM9, ARG2, POP5, UGP2, SNAPC4, KCTD15, ZC3HAV1, CBFA2T3, LAMTOR3, ST3GAL5, DPH6, SLC22A15, DUSP12, PRR12, CTNNA1, SQLE, ZC3H3, ATP2C1, ANGPTL1, NUDT5, DPCD, PDK1, RALB, SBK1, DPY19L2, H1-0, TAF13, TTC3, GNAI3, HNRNPLL, THEMIS2, NAP1L2, MFAP5, RHOF, P4HB, DNAJC10, RCC1, GRM1, NOCT, NRBP2, ILF3, PCED1B, MARK4, TXNDC9, TMEM258, GLMP, CALR, MET, C1QL4, YY1AP1, MYEOV, HERPUD1, ATP5MJ, EEF1E1, KPNB1, TBC1D23, ANKRD13D, CKAP4, PTGR1, PDE4B, PGK1, ALG14, CACHD1, ASTN2, SAP30, SNRPD2, CRISPLD2, ADM, FOXD1, KIAA1755, LPIN1, C20orf96, EML1, SULT4A1, H3C6, ALDH1A3, GRAMD1A, KIF5B, BRPF1, UBA7, MUTYH, MAEA, MRPS18A, CNNM3, MTURN, DRAM1, RPL7L1, DTD2, SGK1, GLRB, ZNF576, NCAPG, ANKRD13B, TIMM17A, PMAIP1, TOMM70, TMEM145, DCLK1, SEC61B, MSI1, HAS2, ZNF526, NMU, PPP2R2B, PAM, MICOS10, LOC124900276, CUL3, SOD2, TRIL, TSN, GAS7, PRKAR2A, LNPK, CXCL8, KIF23, TMSB4Y, ACSBG1, YKT6, RASSF9, XPOT, PGCKA1, PXDN, FADS6, ME2, CD164, TGOLN2, DLK1, SAMHD1, PHF2, KRT75, PELI1, MTM1, DR1, IL17RD, NDUFB2, COL8A1, CALD1, HIKESHI, CCDC88A, RBBP7, TMED3, EIF4E2, BZW1, GPD1L, ATP1B1, IFNGR1, CCDC85C, IL12A, PAPSS1, ABCE1, TUFT1, CALB1, PSMD12, MARK2, RNF11, LZIC, PRRX1, SLC25A14, ACTA2, TTC27, H2AJ, TRIM38, PPP1R9A, CCBE1, PSMD4, FAM171A1, TMEM215, ARL4A, MSX2, SEMA6A, DDX60, MYLK, ANXA5, PHACTR1, MAPKAP1, PSMD14, FAR1, FBXO32, CA3, NR4A3, COTL1, ARPC5, METTL8, CAT, SCD, C11orf58, CD52, HEATR3, ASIC2, TM7SF2, HOMEZ, DEDD2, CBLN1, EEF1G, INTS13, GIT1, ARL6IP5, SCOC, NXF1, GDI1, NAA50, NIPA2, RIPOR2, NAP1L3, CDC42, SLC25A32, RRAS, RAB40B, CCNB1, NRARP, SETD1B, RYR3, ATP5MK, CACNB1, INAVA, NALF2, KCNAB3, POLM, GCNT4, KDELR2, TRANK1, THAP12, SEPTIN10, LY75, PABPC1L, SETD9, TMEM9B, ENPP1, HIVEP2, TCF3, RAB2A, LOC107987020, MKNK2, CAP1, ATP1B3, TNC, SEPTIN7, RARS2, IFIH1, ECI2, IGFBP4, TCEA1, DLG4, ZNF692, UTP6, CACNB4, OXTR, PLSCR1, ARHGAP31, SDHD, APOD, ATXN1, RFX2, SRP9, SALL1, NOP2, PER3, ATP6V1H, TAGLN, PLD2, TMEM184A, RND3, APBB1IP, MKRN1, CCNB2, SYNPO, GUF1, HNRNPH3, MX1, TOMM20, PLK3, TBX21, TRPV4, EIF2B1, IL15RA, FYTTD1, PALM, NEXN, UNC50, ARLN, WDR12, LTBP1, PPP1CC, OSGIN2, ZNF467, SPON1, KLF4, RXRA, NQO1, ATL1, GCFC2, CADM1, PRRG4, PLGRKT, MAGEC2, MYPOP, TMOD1, TXNDC17, RFTN2, SLC7A11, NUDT4, IL32, ATF3, CNPY4, MERTK, DDX60L, CORO2A, TMX4, CLK3, TMEM267, SCFD1, PSTPIP2, VAMP4, PHOSPHO1, FARSB, METTL6, BIRC3, SNF8, SLC25A15, MCTP1, RRAD, PABIR3, SLC30A5, LRRC4B, ZHX1, RPN1, GET1, CDH20, KDELR3, NHERF2, CHCHD7, PLS3, DTD1, EXD3, ST3GAL6, TMEM237, SPATA2, GLI2, GMPR, PML, QRICH1, DPY19L1, PJA2, EPB41L4B, MRTFA, HPSE, FZD10, SIX1, CYTH1, MISP, ITPRIP, ATG5, SH3GL2, KANK2, LCA5L, MRPS10, SETD3, GAD1, CCDC9B, PTGR3, HHIP, AP2S1, PBK, CAVIN1, ATIC, UFM1, BUB3, SNAP23, ACTR3C, ZIC4, AGAP2, PARP12, NDUFB6, NUP107, RNASEH2B, PPP2R3C, C14orf93, CLASRP, YJEFN3, MDFIC, USB1, TLE3, ZNF48, XKRX, POLR2C, SEMA3C, LRRC32, AKTIP, COL6A3, DOCK2, FLT4, SVIL, ADGRB1, PDP1, N4BP2L1, CSF1, RNF157, SLC16A14, XRCC5, MCM6, OGFOD1, CPNE5, DYNLL1, ACTL6A, DARS1, OSGIN1, CLDN3, DZIP3, PIK3CG, LGALS3, CSTF3, ZFAND5, SPRY4, UFL1, WDR45B, GRIP2, CALM3, ACTR3, SKIC8, LOX, HOXC12, CCN1, ZFAND3, TOX2, ACAA2, MPC2, BTN2A2, FBXO4, NEFH, APP, LAMA5, ANKHD1, PGAM1, ATPSCKMT, BTBD1, MAST2, SEMA3F, CSKMT, PSMA3, TIAL1, NIPSNAP3A, SDC2, GNAS, CYP1B1, COQ7, RXRG, SIK2, ZNF710, BNIP3, CA2, TMCO6, RFPL2, NHLRC3, ACTG1, BMF, ABCG2, PGRMC1, SLC35B1, GAN, YWHAB, SNX10, SRSF6, MDH1, LRRC17, JKAMP, MSANTD3, RPF2, PTGER3, ARAP3, HSPE1, RAC2, FANCF, MLLT11, EVC2, CEACAM19, WDR77, CDK15, ALDH2, GNAI1, GRAMD1B, ETV4, A4GALT, DAP3, MAPK9, PTPRB, CABLES2, IKZF1, LPL, YWHAZ, CYCS, LHFPL6, RNF19B, RNF24, VCAN, PHF7, TWSG1, LTBR, KAT5, LAPTM4B, TPD52L2, NSUN4, CTTNBP2, FAM78B, SREBF1, MATN2, TTC9, UBTD2, KITLG, APOBEC3F, WNK2, TTC28, GOSR2, PDE3A, ZNF580, ARL2BP, PRPSAP2, ZSCAN22, CGN, BIVM, UBE2J2, AIM2, PHF23, NUCKS1, SLC35F3, DCAF13, EFNA1, PEX10, RARA, ILKAP, ID4, LTAP1, ADAM10, CPVL, OSTC, KCNIP1, MTDH, ITM2B, PPP2R5E, AKAP5, CLSTN2, HKDC1, SPRYD7, HBS1L, PPP1R15A, DHX58, NR4A2, ZFP36L1, PLRG1, SSBP1, PCSK9, RSAD2, LANCL2, PSMC6, TMCO1, DHRS3, VMA22, PIANP, ARB2A, CCDC69, ACKR1, SHLD2, SEMA3D, MMP15, ISL1, MAST4, STMP1, COL25A1, DDIT4, SNX5, TSR3, PSMD10, ADAMTS20, ATP6V1C1, CROT, TIAM1, CLIC4, UBE2Q2, PSAT1, C2CD2L, MYL9, SLC9D1, POM121C, FIGNL2, GAGE1, SIAH3, RBMS2, PRRT2, GNPAT, PSPH, SPSB1, LAMTOR5, OPA1, BTBD19, WBP2, TRIM49, CCT2, SLC24A1, ARC, SH2D2A, ATF7, ZCCHC2, SCN5A, CYP2S1, CPPED1, PCMTD2, TSC22D1, UBE2D2, INTS10, ABCA1, CCND1, TTC31, SPOCD1, QTMAN, HNRNPK, COXFA4, VAX2, LSM3, OGA, SIPA1, TNS1, TFB1M, NXN, INTS6L, TOR1AIP2, TRO, IFIT2, SCCPDH, DDX41, PSMA4, ODC1, HNRNPH1, ACSS2, CTSL, ALDH1B1, HAUS5, PSMA2, PRELID3B, CPOX, CORO1C, OCIAD2, SMCO4, QDPR, NKX3-1, TUBB6, SLC25A13, RAP1B, ZBTB17, TMEM38A, ZNF326, PCNP, FN3K, CPM, NDFIP1, SH3BP4, LRRC34, TPD52, PCDH1, C5orf15, HERC6, SPDL1, KMT2B, SHF, ATP6V0D2, INSIG1, MAPK3, IRF1, TDRD7, TM2D2, NAE1, HSBP1, TNFSF18, NR1D2, SIK3, ARHGAP36, PRKCQ, PAPSS2, CX3CL1, ANK1, ZNF559, GNB3, SLC35F2, BZW2, FMNL1, RPL34, ITGB1BP1, DSE, MAPK8IP3, GPR27, GRINA, RTN4, SUSD4, MORF4L2, LAMP1, GNPNAT1, CCN2, TIPARP, AGPAT4, TIMM21, GLUL, STOX1, B3GALNT1, MKKS, PPP4R3B, GCH1, COG6, FOXK2, P4HA1, SMS, MSRB3, NR4A1, MCTP2, ANAPC13, WDR1, SMIM14, FAM3C, SP8, RNF207, PRKAG2, GSDME, TMEM135, HOMER1, CLCN3, EDIL3, MTHFD2, BICRA, ELAVL1, MXD1, PRDX1, ESD, MCOLN3, SRPRB, KMT5B, SYVN1, GPR3, ALDH18A1, ARF1, CAMSAP3, NDC80, CNIH3, CEBPZOS, TNIP1, DRAXIN, VEGFC, ADAMTS10, HIGD1A, SERP1, PLEKHG4B, IL6, RASEF, LGR6, MINDY3, SLC39A8, OASL, SH3BGRL, UBE2E3, SLC25A33, CA11, SBDS, ANGPTL2, NDUFAB1, DUSP4, CA12, RPS27A, NOVA2, MPPED2, PPP1R13L, GM2A, AK4, PIK3IP1, EDA, TIGAR, SEMA6B, ABCG1, URGCP, IQCB1, GDF15, BRD1, XPNPEP1, APOLD1, DCTD, LTBP3, SRI, SSR3, C15orf40, TUSC3, TMBIM6, PGD, BTG2, CSDE1, MKX, FAF1, FCHO1, VAPA, SFRP2, AP1G2, TIMMDC1, ARMCX3, PSMD1, CLDN15, CDK2AP1, DSTN, DYNLL2, CXCL2, ENSA, LRRC38, MACC1, CTNNAL1, NATD1, TMCC1, TBC1D8, AAGAB, ST6GAL1, EFNA2, STARD3NL, TMEM165, LRIG3, RBM20, IQCC, PDIA6, HOXB2, MOK, ATP6AP2, FHL2, RHOBTB3, PCCA, LOC124900217, MTREX, CENPE, RBM45, TFAP2C, EIF1, PKN3, STK38, MAP1S, HS6ST3, DKK3, ETV3, NIT2, ANKH, KCNC3, COLEC12, DNAH1, SVIP, TP73, CPSF7, AP3S1, LDB2, PCYOX1L, CELSR1, CNOT7, PLBD2, MAP3K21, DMAC2L, SEMA4G, RBM48, FAM204A, ASXL3, RWDD4, IGFBP3, COCH, ADAM12, COQ6, SNAI1, OPN3, CBX3, IFI44L, SEC31B, DACT3, BCL6, PTGS2, RAD21, HSDL2, TMOD4, SDHC, ADAMTSL1, ADAMTS2, AXL, STAT2, BRD8, SDC3, HADHB, SFRP1, MYH14, BCORL1, UBE2N, HERC5, DKC1, SLC48A1, B3GNT5, FSTL1, SLAIN1, AGA, CLCF1, NRDC, ATP6V1D, VDAC2, ERAP2, SSX2IP, HAPLN1, ABR, FH, PAICS, PPIP5K2, RGCC, EXOSC7, TOB2, RBM15, ASPH, CRTC1, PIGK, POLR1E, OLR1, FGFBP3, ISG20, DIPK1A, URI1, ZNF629, OSMR, HES7, NFKBIZ, ZMIZ2, PLA2G4A, CYB5B, DNM1, SLC38A4, PUS7, TRIB1, BHLHE40, FOXF1, LOC102724428, GAL3ST4, EIF4G2, PPP1R7, MEFV, YJU2B, NBEAL2, FRG2C, GOLT1B, BMPER, LEPROT, TXN, PKNOX2, COX20, NOL4L, ATP5MC3, RAP2C, C1orf115, CNN1, DTX3L, CRTC2, FOXQ1, BRK1, SLC1A3, ZNF775, NEGR1, JMJD6, UBE2K, DIO2, PPRC1, FADS1, VBP1, PSMC2, RIGI, VDAC1, SLC2A3, NHSL1, TXNIP, TSPAN13, CD83, FADS2, ERN1, IL13RA2, ACTN1, UCP2, HSPA5, GTF2A2, PGGHG, COL6A1, MGAT2, SEPHS1, BAALC, GALNT7, CXCR4, PRR36, OAS2, KPNA2, CACNA1H, MTFR1, PLAGL2, BCL2L11, MAP3K8, WWC1, MAP6, APOL4, CIP2A, FERMT1, ZNF398, CCNI, DDX18, ALYREF, GBE1, TARDBP, GMEB1, KRT10, PIP4K2A, TMEM14B, SLFN13, ARPC1A, SLC25A51, TMEM41B, HSP90AB1, NOTCH3, TRIM21, RBM3, CSRP1, SCN3A, PEX13, CAPZB, PSMD5, SNRPE, ARF4, BLMH, UAP1, BMP5, HNRNPA0, NUCB2, POFUT4, NAA15, FCF1, ANXA3, TMEM9, NRAS, BRD3OS, MAPK6, CD9, RGL1, BACE2, PSMA7, PROX1, ARHGEF37, ABCD4, NPM3, SCG2, ZNF620, NAGK, HPRT1, ITIH5, BCAR3, MAGEB2, H2AC17, SLC35F5, LIPG, PCDH18, MCUB, GBP4, RAMP1, MED25, STAC, SEC61A2, SORBS1, TMED2, TES, CLPX, OVGP1, STARD4, FRMD4B, FRMD5, SAMD4B, GPR137B, MFSD11, MEMO1, PALLD, MORC4, EGR2, SNX4, SLC25A46, APOL3, SVBP, TEAD2, NPTN, CNTN1, IMPA1, ACTN2, RELA, LMNA, SMIM15, INPP5J, FNIP2, CACNG4, H3-3A, UBE2F, HOOK2, BDKRB2, CFL2, POGLUT3, TNFRSF21, MTO1, APMAP, THRB, C12orf75, PPARD, CNNM1, RAB5A, LASP1, LRCH1, DPH3, EMC4, CENPA, ZNF236, RASSF2, RABL2B, ADGRA2, KLHL5, NXT2, TRIQK, GLDN, FAM120A, FUCA2, GULP1, GDAP1, NEDD9, HECW2, ETFA, MKRN2, RTN4RL2, WWC3, ETV6, ETS2, FIG4, SEC22B, LIF, CRIPT, REEP5, TUBA1C, FUT8, SLC35B3, ATP5PO, CPT1C, FAM124A, RTCA, AHCYL1, LMNTD1, HTATSF1, NEFL, UBA5, COX18, RECQL, CENPW, BRDT, PWP1, OAT, ARMCX1, DARS2, MAST1, APLP2, NDUFAF4, FBXO9, ISCU, DENR, UMAD1, CEP41, TSPAN18, ZNFX1, BTN3A3, USO1, PRDX4, SHISA2, PAPOLA, SLPI, WFDC2, PPP2R5C, CHEK2, INSYN2B, MBNL2, MLC1, MORF4L1, MEGF10, VWA1, KCTD6, LAS1L, GALNT18, ARPC2, TNFAIP2, ZNF611, RBMX, MYO15B, MFF, CLN5, TMED10, HINT1, PIGZ, GALNT1, ANKS1B, BST2, EPDR1, ENC1, MRPL21, ELOC, S100A13, MAP3K12, DCUN1D5, FUS, ZNF341, PCMT1, LRRC59, LBR, CALM1, TMEM128, ARMC1, ZBED11, SFXN4, COL17A1, EIF3CL, ZFP92, MAP3K9, RPE, SUGT1, PLEKHH1, KCNH1, ABHD4, ACTG2, ARID1B, IDH3A, CSNK1A1, TMEM168, IFRD1, AFAP1, ZWILCH, CDC16, RCN2, SLC2A13, ZNF217, CDH13, DDN, AMN1, TMX3, RIOX2, PLEKHG1, SPIN1, PSMC3, S100A2, SUOX, ERLIN2, TRIP10, ARFGAP3, HACL1, RAD23B, ZSWIM1, NFATC1, NSMF, MFSD1, LOC124900868, EMP1, COX11, ANKMY2, FAM111A, MTRF1L, EIF4A2, ZNF384, STRAP, IRS2, ATP5PB, IFITM1, SEPTIN9, RPL17, RPL39, XBP1, CKB, ROGDI, RCOR3, UBL3, RASD1, BCOR, COPB2, CAMKK1, RMDN1, PPP2R5A, CELSR2, SCFD2, CNBP, LOC102724737, TERF2, PRMT2IP, KIF20A, OTUD1, ARHGEF4, FAABTP, RXYLT1, ATG4C, MEAK7, ITGA2, SEMA4D, ACSF2, TMBIM4, MYD88, LMTK3, CHMP1B, LSM5, SERPINB2, SCARA3, IFITM3, UROS, RAP1A, WDR27, HLX, CHPT1, PSMA1, GAB2, PITRM1, DDX1, MYLIP, KDM6B, CFAP54, IFT52, STEEP1, AMOTL2, ACP1, ATP8A2, ARL3, CACNG7, DAZAP2, FHL1, PTGES3, TGM2, KLF2, PLEKHA4, IL7R, MRPS18C, GNG2, NUDT11, PTGES3L, FYN, RPL7, NCBP1, C6orf62, PCBP3, IL10RB, GNL3L, DNAAF2, FGF2, PPM1D, RAB1A, EPSTI1, GCNT1, PACSIN1, IVNS1ABP, MTIF2, SMARCD1, AIMP1, LDHA, FASTKD1, ADAM19, ANP32A, BICC1, TMEM108, CDCA8, GNB1, COPS8, RAN, ADPGK, CADM3, PCDH8, LYRM7, CLCN4, OAS3, TRIM22, CCN3, RAB7B, STIM1, TM4SF1, CAPN2, ITGA11, COL15A1, CPNE2, EPRS1, HDAC9, CTDNEP1, NR1H3, CAV1, LIMA1, EGLN3, CCT6A, MOCS2, KLF15, APOBEC3C, WDR41, PRPS1, EGFLAM, GADD45B, SAMD4A, PRPF40B, PTPRO, ZNF142, GABRB2, TP53INP2, TMEM126A, CDC25C, MED15, GARS1, TLR1, S100A6, TSLIG3A, RMI1, FAM107B, TCEAL4, RCAN3, DTX2, LAPTM4A, TPM1, S100A10, NCOA7, RPS21, SEPTIN2, YWHAQ, SIRT5, GSC, RNASEH1, C1orf226, ZNF425, HAP1, GRK5, COX7A2, CPE, B4GALT5, CMBL, MYH9, STARD13, MICAL2, VDAC3, ABL2, GSTM3, NARS1, NMT2, IFIT5, PHLDB3, SIMC1, SYPL1, PITX1, CCT6B, HELZ2, GPN3, NMD3, PHLPP1, CHST11, TBX2, USP14, CRABP2, NUAK2, CRYBG1, RALA, QPRT, HOXB3, PENK, ENY2, OSBPL1A, CLCN6, MICU1, GLIPR2, ADISSP, SURF6, SLC25A28, STK38L, RNF208, NELL2, FAM110D, ANKRD13A, CCDC137, TMEM67, COL2A1, DAAM2, PLAU, HERC4, RHOA, ORMDL3, AIDA, GIPR, JUNB, PTMS, COMMD8, ADORA1, MAPRE1, PORCN, SSTR2, CYGB, ENOPH1, TMEM109, ATXN10, ATG4A, TARS2, ARL1, MEIS2, TMEM263, IKBIP, JUP, CITED4, TMEM167A, CHCHD2, BOLA3, CCNL2, PHB1, AGTPBP1, CXCL1, UBE2J1, CENPI, ELFN2, CDC42EP2, UCHL1, HNRNPA3, CD47, NLN, VEGFA, LDHB, SPCS3, SEC24D, GTPBP3, CCNY, TJAP1, PABPC4, SAPCD2, MLXIPL, TMEM151B, NUDCD2, TPM4, LNX1, C4orf33, ZNF202, PFN2, MOSPD1, ZC3H11B, DCBLD1, FBXL3, STC1, NRP1, DRG1, SIPA1L3, NR2F2, ZNF599, POMP, NDUFC1, PODXL, EIF3F, MAPK7, NAGA, PPIE, CPQ, SLC25A20, USP1, TESK1, LRP11, DDX6, NEBL, NXPH4, P3H2, PTGFR, NRG2, TWF1, RPS29, BLOC1S6, PLEKHA7, MTSS2, NME5, IMPA2, MRM3, FOXP2, SCAMP2, TRIM25, PRKCH, NINL, CPA4, TMEM214, CD24, EPHB3, DUOX2, SLC25A43, FIZ1, FZD4, TENM2, HID1, RABEPK, ITGB1, HSPA4, ZNF664, SRXN1, EEF1AKMT2, SMYD2, RAB4A, YWHAE, GPC4, ANXA7, ATP6V1E1, CEBPG, C6orf141, TNS2, CXXC4, GRIP1, VPS45, PDIK1L, UGT3A2, SCP2, ACSS1, CXADR, ZNF335, CLMP, LCP1, VIPR1, HTR1D, C12orf60, USP18, MAP2, EFCAB12, PRMT3, OCEL1, CCT4, PTDSS1, YBEY, GLMN, TCP1, BACE1, SLC47A1, NLRP1, WT1, TSLIG3B, OLFM1, PTTG1IP

Column: mmc5.xlsx-Sheet1-Unnamed_32
Genes (689): SH3PXD2B, SERTAD1, IQCB1, FAM135B, GABARAPL1, RRAGD, POU3F3, SLC9A7, CORO1C, KIF14, POU4F1, CHAF1B, MAFB, RILPL2, DCUN1D4, ARHGAP29, UNC13A, NCOR2, CACNA1E, LYRM7, KIF24, NOB1, CDCA7L, NCOA7, TIMELESS, MID1IP1, GOLGA7B, FEN1, COL4A4, NCAPH, MTUS1, SLCO4A1, VASH2, RPP40, SYT7, BRCA1, PON2, IRX5, NAA40, BLM, ASAP2, NUP58, SYNJ2, NFKBIA, RAP2A, TRUB2, LYPD6, TIAM2, EXO1, ELMO2, PPM1L, PLEKHA8, PELI1, TCFL5, DDO, C4orf46, SFXN1, ZNF394, TFDP1, DIPK2A, MYLIP, SERTAD3, TNFAIP8, PLEKHG3, FZD10, KANK2, DDX11, CCDC117, LMX1B, DYM, CBR3, PDE7A, MAGI1, PAPPA2, CRYZL1, MCM4, SOX3, SANBR, CLK4, RRM2, LANCL2, GPD1L, DSCC1, C11orf71, DUSP4, LPIN2, SLA, IFFO1, CTSV, PARD6G, SEPTIN2, MTMR1, PCGF5, AP3M2, TSC22D1, SLC16A10, STUM, DCT, ZDHHC2, SETD3, CDC42BPG, GPR26, TMEM87A, KYAT3, PLIN2, CDK2, GPR161, COCH, ST8SIA1, JAM2, RFC5, DPY19L4, NEMP1, ARL15, TRIM45, SLC6A6, MMS22L, C3orf70, FBXL4, CHEK1, ANO5, MYRF, TTC3, DUXB, ELOVL5, PKIA, INHBE, RPGRIP1, BECN1, FRMD5, ZNF10, GBX2, SFXN2, GINS4, ALDH1A3, ZDHHC21, GALNT18, SPPL2A, MOB1A, H2AZ2, RNF157, FLVCR1, LRATD1, IL4R, IFNAR2, ANAPC7, SAMD11, TBX3, RXRG, UBXN8, SBK1, CEMIP2, ZNF611, ANKRD27, SLC38A1, PTCHD1, POLA1, NUAK2, CCT2, AOPEP, DIO3, PPP1R9A, SLC5A3, LRP4, BCO1, BRINP1, ADD3, FOXN3, SCMH1, ZWILCH, ACSS1, PODXL, SCD5, ELOVL6, DPYSL5, EHBP1L1, DHX33, RMND1, TMEM170B, RPS6KA3, SESTD1, ERRFI1, SLC33A1, DENND2B, KLHDC2, CHRM3, RRM1, ZBED4, POLR2D, RAB15, MAP3K8, MAP3K6, ZGRF1, OLFML2A, JPH3, CLCN2, KLF4, PAQR5, ALKBH1, CCDC69, ARHGAP26, GPR153, RMI1, LBH, COX11, HYCC1, PRIM1, CLMN, MCM10, DCK, PRKX, LIAS, HACD2, KCNC1, CYTH2, GUCY1A2, PPP1R21, ECE1, BRI3BP, TMEM268, RIMKLB, RAB3B, FAM114A1, PWP1, DUSP7, TXNDC16, CRX, SUDS3, B4GALNT1, DCBLD2, MYRIP, SLC47A1, TMPO, RAB3IP, MGAT5, ESCO2, CCNE2, PCGF1, TLE1, SPC24, RTKN2, B4GALT6, MTURN, PALM, ZDHHC14, PXYLP1, KCNK2, C6orf141, SLC25A51, IDH3B, LOC124900276, ZNF664, SQLE, TEX15, S1PR1, FAM117A, PIGK, VMA21, RXRA, WWC1, GRID1, EAPP, DLX3, GNAI1, MCM6, CITED2, MAFA, GRIN2A, LRRC57, AVEN, PLEKHA7, JCAD, SLC1A3, ZNRF2, GADD45B, DDAH1, FADS1, CABP7, CDC123, PTPRS, INIP, DONSON, ILDR2, RNF146, FANCB, CRPPA, OTULINL, COL8A1, BTBD19, TBC1D24, NEMP2, CLK1, B4GALNT4, FAM43A, CABLES2, VMA12, KCTD12, LGI2, PAPOLA, PTPRF, CDK5R1, GNAO1, CADM4, SH3BGRL2, NOTCH1, DHFR, LBR, NNT, FARP1, CITED4, ARHGEF9, RNF152, SHB, RAP2C, GPSM2, STRBP, RASD1, GNPNAT1, TRIP4, ZBTB18, ITPRIPL1, METTL4, HELLS, DLEU7, CSNK1G2, MED6, TP53I11, DZIP1, MATN2, CCNA1, GRSF1, NANOS1, GPLD1, BCL2L11, PRMT3, MRPL9, VAT1L, PPP1R26, NFIX, RBL1, IQCH, VEGFC, UHRF1, LZTS1, MTHFD1, MELK, MASTL, PBLD, ACTN1, SLC35F5, DARS2, NCAPG2, PHF21B, IGF2, ICMT, NRARP, ZNF3, TMTC4, GATAD2A, DRAXIN, AANAT, CEP41, CCT6B, FAM135A, FMNL2, SLC2A9, GATA2, PNMA2, ZBTB42, EGR2, LNP1, ADGRF4, CXADR, CBX4, CACNB4, GABRB3, ZNF425, RAB6B, ERI2, TCF3, HESX1, RBBP7, CCN1, CNOT9, TBC1D1, ADAMTS1, FANCI, PLCB3, DTL, MYBL2, KIAA1958, LFNG, TLE3, SLC35E3, FOXRED2, POLR1C, HOOK3, ADAT1, GJC1, NCAPD3, ECHS1, ATAD5, RBM47, TMEM234, PRIMPOL, BARD1, ATIC, TICRR, GXYLT1, CHEK2, FNIP2, SLC17A5, LRRC38, PAWR, FOXM1, SUPT4H1, DNA2, BEND4, PASK, EDA, NEXMIF, IPO9, GRAMD2B, XPO7, MECP2, TSPAN18, CORO2A, TP73, GPC4, UBALD2, PDCD1LG2, CDC45, ABHD15, SKP2, SMYD4, SYNPO, KCNS2, PRRG1, DNASE2, AFTPH, KCNH2, SHLD1, ECEL1, ZNF503, H2BC21, CYB5R5, ERCC6L, SPIN4, MAGI3, LRRC4, MEGF11, ANKS6, UQCRFS1, VGF, TNFRSF21, HKDC1, FBF1, PM20D2, LSM14B, GALNT17, ZBTB47, ADM, EPB41, PKDCC, PABIR2, GK, ANKDD1A, RAP1GDS1, KCNN3, ANKH, GGCX, SNTB2, DLX2, GABRB2, IGSF3, PARVA, EPB41L4B, TMOD3, NUP107, MCM3, WFIKKN2, CXXC5, TMEM65, ROBO3, HIVEP3, TIAM1, NRP2, PLPPR5, INSR, EFNA4, RAD1, SHROOM2, C18orf54, CENPI, ZSCAN4, PDS5A, REEP1, DPYSL2, SLC4A7, NXPE3, MINDY2, FRAT2, ATF5, SLC35F1, SP4, ZC3HAV1L, DUSP12, WDHD1, NANP, SNAI1, MLLT1, HSPH1, RGS12, PLA2G4A, H2AC17, ATP11C, IGIP, POLD3, AEBP1, MRRF, ARHGEF25, BCL2, ZDHHC13, GARIN1A, TGFBR3, FZD3, MSANTD2, MRM3, PRKAA2, CARD8, PPFIBP1, IP6K2, GINS2, GMCL1, GLDC, FIGNL1, FUS, RASL10B, HSPB8, SLC1A4, GINS1, C1GALT1, RUSC1, PRKD1, ARC, MAF, ALG14, KCNF1, CDC6, JPT2, AKAP5, PTPN14, CEP43, NRBP2, APBB1IP, TUBGCP4, PPP2R5E, RNF150, TUBB2A, IVNS1ABP, CDKN1B, CEP72, GJD2, FZD8, DUSP6, SRSF2, ADGRG6, XYLB, CELSR2, SLC41A2, DCLRE1B, CHSY1, CHAF1A, NHLRC2, NAB1, PLXNA4, DLG4, SLX4, PLK4, SLC20A1, ARHGDIB, VANGL2, SERINC1, GAREM2, LPAR3, ID2, YES1, DCLRE1A, ZKSCAN1, MAPK9, MFSD11, JPH1, NECTIN1, SS18L1, BAG1, TMX2, GRAMD1C, RHBDL3, PLEKHG5, FUCA1, ADGRL2, TDP2, FZD6, MBOAT2, MYBL1, FAM81A, ICAM1, LRRC8C, SPCS3, NHSL1, CDC42SE2, USP28, EIF3L, BNIP1, PTPN11, GK5, RRP1B, PAG1, ELAC1, C1orf21, TTBK2, CDCA7, NOG, ACTA2, AMPH, KNTC1, E2F3, ZNF730, TEX19, RSRP1, ATP1B1, LSMEM1, AP1M2, GABRQ, STARD4, CELF2, TMTC2, CDC25A, RPL7, MRE11, ID1, ABI2, ELF4, KLF2, GPR137, MMP16, PLS1, EIF4E3, HNRNPR, PLA2G12B, RCBTB1, TLX2, ANKRD9, GRM2, SAMD12, PDLIM5, DMC1, SYT6, NEUROG2, RNF144A, MRPS18A, NUP50, PAX5, SEPTIN8, NSD2, JUNB, P2RY1, PRELID3A, PKP4, FOXK2, BIVM, ID4, RHOB, SCD, RAD51, PEX12, CLCC1, TIMM17A, PALM2AKAP2, RBM3, CEBPG, CASZ1, C1orf115, GRK5, LRRN1, RAI14, PGAP4, SERAC1, CHRNA3
